Source: Rummagene, which extracts columns of genes from supplementary tables. Genes are given as human symbols even where the study used another organism, and not in the table's order.

Genes (5): C5, HLA-B, HLA-C, PADI4, VEGFA
Column: 1753-6561-3-S7-S68.nxml--Original_RF; 1753-6561-3-S7-S68.nxml--Unnamed_2
Caption: on the original SNP-RF as well as the haplotype RF are summarized in Table **2**  Top five ranked genes based on alternative RF approachesmean VIC5TNFHLA-AVEGFAIL13

Genes (5): HLA-A, HLA-B, HLA-C, TNF, VEGFA
Column: 1753-6561-3-S7-S68.nxml--Haplotype_RF
Caption: on the original SNP-RF as well as the haplotype RF are summarized in Table **2**  Top five ranked genes based on alternative RF approachesmean VIC5TNFHLA-AVEGFAIL13

Genes (5): C5, HLA-A, IL13, TNF, VEGFA
Column: 1753-6561-3-S7-S68.nxml--Unnamed_3
Caption: on the original SNP-RF as well as the haplotype RF are summarized in Table **2**  Top five ranked genes based on alternative RF approachesmean VIC5TNFHLA-AVEGFAIL13

Paper: PMC2795969
